Source: Rummagene, which extracts columns of genes from supplementary tables. Genes are given as human symbols even where the study used another organism, and not in the table's order.

Genes (41): AMIGO2, ANGPT2, BLCAP, CASTOR1, CCR7, CERS6, CLU, CTSH, CXCL8, CXCR2, DGKA, F2R, FCMR, GRPR, GSTA4, GZMA, GZMB, HPSE, IFNG, IL10, IL7R, KLRC1, LEF1, MEGF9, MYADM, MYL9, NCAPG, RFLNB, RPS11, RSAD2, SAMD3, SDS, SERPINB1, SLC37A1, STEAP4, TGFB1, THEMIS, TIMP3, TPM2, UBA52, VNN1
Column: pone.0171828.s002.xlsx-DEGs_D28_vs_D0-Gene_Symbol
Caption: differentially expressed genes in PBMCs after 28 days of PRRSV vaccination is provided in **S2 Table**  DEGs associated with adaptive immunity.List of differentially expressed genes in porcine PBMCs associated with adaptive response to PRRSV vaccine.(XLSX)  Click here for additional data file

Genes (39): ATP5F1B, ATP5MF, BIN2, CD79A, CHD3, DAPL1, DDX39B, DOCK8, DUSP1, EEF1G, EN2, GAPDH, LCK, MESP1, MLLT10, NUCLEOLIN, PRKCQ, PTGES2, RAB28, RPL10, RPN2, RPS11, RPS13, RPS17, RTF1, SERPINB1, SERPINC1, SKAP1, SLC2A2, SNRK, STAT3, TGFB1, TPM2, TPST2, TRPC4AP, UBB, UBL5, UTP14A, VAV1
Column: pone.0171828.s001.xlsx-DEGs_D1_vs_D0-Gene_Symbol
Caption: in volcanoplot (Fig 2). The complete list of differentially expressed genes is provided in **S1 Table**  DEGs associated with innate immunity.List of differentially expressed genes in porcine PBMCs associated with innate response to PRRSV vaccine.(XLSX)  Click here for additional data file

Paper: PMC5344314
